Paper: PMC12797598
Source: Rummagene, which extracts columns of genes from supplementary tables. Genes are given as human symbols even where the study used another organism, and not in the table's order.

Column: 12864_2025_12396_MOESM5_ESM.xlsx-Yellow-Unnamed_1
Genes (121): SKAP2, ATAD2B, IPMK, SAV1, STAU1, BTAF1, DDX21, PPP1CC, TLR2, DHX9, TOPORS, ABHD13, CDC42, SMAD4, PTBP1, LSG1, POLR2B, HNRNPF, TPM4, CCAR1, H3-3B, SDC4, PAXBP1, IFNGR1, LSM14A, PDE7A, TMEM50B, AKIRIN1, LTV1, MCL1, CDKN1A, CD83, CUL1, ATF4, RNF19B, PIK3CA, STK17B, OLR1, RNMT, BZW1, RAB5A, MSN, ZBTB44, SEC62, UBXN7, TCERG1, ARL6IP6, MBD2, RRN3, CMTM6, MAPK6, ZC3H11A, MATR3, SNW1, FNIP1, MAPK1IP1L, DR1, FBXL3, UBE2D3, MAP3K2, FAM241A, PAK1IP1, SENP6, IL1B, TMEM59, LFNG, KPNA1, CWC22, ADA2, CFLAR, RBM25, WDR26, RIOK3, SAMSN1, SMG1, HP1BP3, IL1RN, TFB1M, CRLF3, DHX15, HBP1, OTUD4, MOB1A, CYRIB, IRAK2, SRGN, MOB3C, KHDC4, SS18, GNAI3, ADGRE5, RIPK2, SLC35A5, PIP5K1A, RBM39, GTF2A1, SCAF11, G3BP2, VEGFA, EMP1, COG3, MIER3, B4GALT5, BLZF1, PLEK, LONRF1, TRAPPC8, PAPOLA, GRAMD4, EREG, DDX1, SERPINB2, KYAT3, NDEL1, RNF145, CREBL2, BFAR, SEC24B, CREBRF, PPP3R1, SOD2

Column: 12864_2025_12396_MOESM5_ESM.xlsx-Red-Unnamed_1
Genes (93): TBC1D10A, NUMB, FAM168B, UBR4, STAT6, CREB1, YY1, ANKRD11, AKT1, REM2, CD74, KDM6B, SF3B3, FNIP2, LLGL1, RGL1, UAP1, DUSP16, PDXK, KDM5B, STK10, SUPT6H, UBTF, LDLR, MYO9B, IL4R, PLXNA1, EAF1, NFKB1, VSIG8, CD81, TRAF2, CD44, GALC, ZBTB21, SH3GL1, ZBTB17, ARF3, ESYT2, PLEKHM2, FRY, OGFR, GNPTG, RRP9, AP5Z1, ATG2A, F13A1, BCOR, DOT1L, AXIN1, SLC39A13, ITGAX, NDFIP2, NRG1, FHOD1, SLC20A1, RELB, TYK2, AEBP2, ARHGEF10L, NSD3, ATP1A1, CSK, CREBBP, RNF114, MARCHF6, HIRA, TATDN2, MED15, TNIP2, EFHD2, CACTIN, NOP14, ZSWIM4, PUM1, ZZEF1, SEC14L1, ZMIZ2, ZDHHC5, GLYR1, MEF2A, PTPN9, RAB32, TET3, UBALD2, ARHGEF2, LARP4B, KLHL18, CDK13, SIAH2, PHC2, ICOSLG, QRICH1
